Paper: PMC11813853 (part 2 of 2)
Source: Rummagene, which extracts columns of genes from supplementary tables. Genes are given as human symbols even where the study used another organism, and not in the table's order.

Column: 262_2025_3950_MOESM6_ESM.csv--gene
Genes (1303): ABCA1 ABCA5 ABCA7 ABHD2 ABI3 ABRACL ACAA1 ACAT2 ACOT7 ACSL3 ACSL4 ACTB ACTG1 ACTN1 ACTR3 ACVRL1 ADA ADA2 ADAM15 ADAM19 ADD3 ADGRE2 ADGRG5 ADGRL1 ADK ADORA3 AGBL4 AGPAT2 AGPAT3 AHNAK AHR AIF1 AIFM2 AK8 AKAP11 AKIRIN2 AKNA AKR1B1 ALAD ALAS1 ALCAM ALDOC ALG5 ALOX5AP AMDHD1 ANAPC11 ANK1 ANKRD12 ANKRD13A ANKRD44 ANP32E ANPEP ANTXR2 ANXA1 ANXA2 ANXA5 AOAH AP1S2 AP2A2 AP4S1 APBB1IP APEX1 APLP2 APOE APP APPL1 APRT ARF5 ARFGEF1 ARFIP1 ARFRP1 ARG2 ARHGAP15 ARHGAP18 ARHGAP31 ARHGAP45 ARHGDIB ARHGEF18 ARID4A ARL14EP ARL4C ARL6IP5 ARPC2 ARPC4 AS3MT ASAP1 ASAP2 ASPH ATAD1 ATAD2 ATF3 ATF4 ATG3 ATG4B ATG4D ATOSA ATOX1 ATP10D ATP1B1 ATP2B1 ATP2B4 ATP5F1B ATP5F1C ATP5F1D ATP5IF1 ATP5MC1 ATP5PF ATP6V0A2 ATP6V0E1 ATP6V1F AZI2 B2M BACC1 BACE1 BACH1 BAG2 BASP1 BATF3 BAZ1A BAZ2A BBIP1 BCAP29 BCAT2 BCHE BCL10 BCL11A BCL2A1 BDH1 BDP1 BHLHE40 BIN2 BIRC3 BLNK BLTP2 BLTP3A BMP2K BPI BRI3 BRMS1L BTG1 BTG2 BTK BZW2 C1GALT1 C1orf54 CADM1 CALD1 CALM1 CALM3 CALML4 CAMK1 CAMK2G CAMKK2 CAPG CAPN2 CAPZA2 CARD11 CASP4 CAST CAT CBLB CCDC125 CCDC146 CCDC43 CCDC50 CCDC6 CCDC66 CCDC88A CCL19 CCND1 CCNG1 CCNG2 CCNI CCPG1 CCR5 CCR7 CCS CCSER2 CD109 CD164 CD1C CD2 CD22 CD274 CD2AP CD2BP2 CD300H CD302 CD37 CD40 CD47 CD63 CD74 CD80 CD83 CD86 CDA CDC123 CDC26 CDC42EP3 CDH1 CDH23 CDIP1 CDK20 CDKN1B CELF2 CEP120 CFAP298-TCP10L CFL1 CFLAR CFP CHCHD10 CHD2 CHD3 CHD6 CHD9 CHID1 CIRBP CKAP4 CLEC12A CLEC1B CLEC2D CLEC4E CLIC1 CLIC2 CLIP1 CLMN CLN6 CLNK CLTA CLU CNBP CNDP2 CNN2 CNN3 CNOT4 CNP CNPPD1 CNPY3 CNTRL COA6 COBLL1 COMMD3 CORO1A CORO1B COTL1 COX17 COX19 COX4I1 CPNE3 CPQ CREM CRIP1 CRIPT CRLF2 CRYBG1 CRYL1 CSE1L CSF1R CSK CSNK1G1 CSNK1G3 CSTB CSTF2T CTNNA1 CTSA CTSB CTSC CTSH CTSS CTSZ CWC15 CXCL8 CXCR4 CYB561A3 CYBA CYBB CYFIP2 CYLD CYP51A1 CYRIA CYSTM1 CYTH3 DAPP1 DBI DCAF7 DCPS DCXR DDR2 DDX10 DDX21 DDX24 DDX5 DECR1 DEF6 DENND4A DENND5B DERL2 DERL3 DESI1 DGKI DHDDS DIAPH2 DIXDC1 DLGAP4 DMAC2 DMD DNAJB1 DNAJB9 DNAJC1 DNAJC25 DNAJC3 DNASE1L1 DNASE1L3 DNASE2 DNTT DOCK10 DOCK5 DOK2 DPH5 DPYD DRAM1 DRAM2 DSE DSG2 DST DYNC2H1 DYNLRB1 DYRK1B DYRK3 EBPL ECE1 ECI2 ECM1 ECRG4 EEF1A1 EEF1B2 EFR3A EGFL7 EHD1 EHD4 EHMT1 EIF1 EIF3E EIF3F EIF4A1 EIF6 ELOB EMB EML4 EMP3 ENO1 ENPP3 EPS8 EPSTI1 ERH ERLEC1 ERLIN1 ERN1 ERP29 ETFB ETS2 ETV2 ETV3 EVA1B EXOSC8 EZH2 EZR FABP3 FADS1 FAIM FAM107B FAM117A FAM13A FAM167A FAM174A FAM204A FARP1 FAS FASTKD4 FAU FBP2 FBXO11 FBXO6 FCER1A FCER1G FCER2 FCGRT FCHO1 FCHSD2 FCRLA FDFT1 FDPS FES FGD2 FGD4 FGL2 FIG4 FILIP1L FKBP11 FKBP2 FKBP5 FLII FLNB FLT3 FNBP1 FNBP1L FNIP2 FOS FOSB FOSL2 FOXN2 FRYL FSCN1 FTL FUCA1 FUT8 FXR1 FXYD1 FXYD5 FYB1 FZD2 GABARAPL1 GABARAPL2 GADD45A GADD45B GADD45G GALNT1 GALNTL6 GAPDH GAS7 GBP1 GCC2 GCHFR GFUS GGH GGTA1 GINM1 GKAP1 GLB1 GLIPR1 GLRX GLRX2 GLRX3 GLT1D1 GLT8D1 GLT8D2 GLUL GMFG GMPPB GMPS GNG10 GNGT2 GNPDA2 GOLM1 GOLPH3 GPHA2 GPR155 GPR183 GPRC5A GPX1 GRB2 GRIN2C GRK2 GRK3 GRK6 GRN GRSF1 GSN GSPT1 GSTO1 GSTP1 GTF2A2 GTF2F1 GTF2F2 GTF2H5 GUSB GYPC H2AC18 HAT1 HAVCR1 HBS1L HDAC1 HDGF HEATR6 HERC1 HERPUD1 HIF1A HIP1 HIPK2 HIPK3 HIVEP1 HIVEP3 HLA-DQB2 HLTF HMGA1 HMGB1 HMGB3 HMGCR HMGN3 HMMR HMOX1 HNMT HNRNPD HNRNPDL HOMER3 HOOK1 HOPX HPS3 HSBP1 HSD17B10 HSD3B7 HSDL2 HSP90AB1 HSPA8 HSPB1 HSPB2 HYAL1 IAH1 ICAM1 ICAM2 IDH2 IDO1 IFI30 IFI44 IFI44L IFNGR1 IGF1 IGF2R IGFBP7 IGFLR1 IGSF8 IGSF9 IK IKZF1 IL13RA1 IL15 IL16 IL17RA IL18 IL18BP IL21R IL2RA IL3RA IL4I1 IL6ST IL7R ILRUN INHBA INPP5D INPP5F INSIG1 IQGAP2 IRAG2 IRAK2 IRF1 IRF4 IRF8 ISG20 ITGAV ITGB1 ITGB7 ITIH5 JAG1 JAK1 JAK2 JAML JPT1 JPT2 JUP KARS1 KCNIP3 KCNN4 KDM1B KDM4A KEL KIAA0513 KIAA0586 KIF13B KIF21B KIF5B KLC4 KLF11 KLF3 KLF6 KLHL11 KMT5B KPNA3 KPNA4 KRT10 KRTCAP2 KRTCAP3 KYAT3 LACTB LAG3 LAMP1 LAMP2 LAMTOR2 LAMTOR4 LAP3 LAPTM5 LCP1 LEMD3 LGALS1 LGALS3 LIMA1 LIMCH1 LMAN1 LMAN2 LMNA LMTK2 LNPEP LPAR6 LRIF1 LRMDA LRP8 LRRC25 LRRFIP1 LRRFIP2 LRRK1 LRRK2 LSP1 LSR LTA4H LTB LUZP1 LXN LY6D LY6E LY86 LY96 LYZ MACF1 MACO1 MAFB MAGT1 MAL MAN1A1 MAP1S MAP3K14 MAP4K1 MAP4K4 MARCKS MARCKSL1 MAST3 MATR3 MBOAT1 MC5R MCCC1 MCM3 MCOLN2 MCUB MDM2 MED25 METRNL METTL27 MGLL MGST3 MIA3 MICAL2 MICOS13 MICU1 MIEN1 MILR1 MKKS MLH1 MMP12 MNDA MPEG1 MPP1 MPZL1 MRC1 MRPL14 MRPL20 MRPL27 MRPL28 MRPL52 MRPS34 MRPS6 MSC MSH6 MSN MSRB1 MT1E MT2A MT3 MTDH MTHFD1 MTMR14 MTMR6 MVP MYB MYBPC2 MYCBP MYCBP2 MYD88 MYH11 MYH9 MYO1E MYO1F MYO5A MYOF N4BP2L2 NAA10 NAA16 NAMPT NANS NAPSA NARF NASP NBEAL2 NCAM2 NCF4 NCOA4 NCOA7 NDFIP1 NDUFA6 NDUFA8 NDUFB2 NDUFB4 NDUFS5 NDUFV2 NECAP2 NECTIN1 NEDD4L NEDD9 NEURL3 NFE2L2 NFE2L3 NFKB1 NFKB2 NFKBIA NFKBIB NFKBID NIBAN1 NIBAN3 NINJ1 NISCH NKRF NLRP3 NME2 NOC3L NOP53 NPC2 NPM1 NQO2 NR4A1 NR4A3 NRBF2 NRM NT5C NTAN1 NUAK2 NUB1 NUBP2 NUCB2 NUDT1 NUMA1 NUP107 NUPR1 OAS1 OAS2 OAZ1 OCIAD1 OCIAD2 OGFRL1 OGT OPTN OSCAR OSER1 OSGEPL1 OSTF1 OXLD1 P2RX2 P2RY14 PACSIN1 PACSIN2 PAIP2 PAK2 PALM2AKAP2 PALS1 PAQR5 PARG PARK7 PARP15 PARP4 PCCA PCMTD1 PCNX1 PCYT1A PDCD4 PDE4B PDIA4 PDLIM2 PDLIM4 PDLIM5 PDPK1 PDXK PEAR1 PEBP1 PECAM1 PER1 PFDN5 PFKP PFN1 PGLS PGLYRP2 PGS1 PHACTR1 PHAX PHF10 PHOSPHO2 PI3 PI4KA PIAS3 PID1 PIGX PIK3AP1 PINX1 PKIB PLA2G7 PLAAT3 PLAC8 PLAUR PLBD1 PLEC PLEK PLEKHA5 PLEKHO1 PLIN2 PLK2 PLPP1 PLPP7 PLXDC2 PLXNC1 PM20D2 PMEPA1 PMVK PNISR PNN POLR3K POP5 POR PPA1 PPM1J PPM1K PPP1R12C PPP1R14A PPP1R15A PPP1R2 PPP1R35 PPT1 PRCP PRDM1 PRDX1 PRDX4 PRDX6 PRELID1 PRELID2 PREX1 PRKAR2B PRKCB PRKX PRMT1 PRNP PRPSAP1 PRRC2C PRSS57 PRXL2A PSAP PSD2 PSMA2 PSMB1 PSMB10 PSMB2 PSMB6 PSMB9 PSME1 PSME2 PSMG2 PSMG4 PTGER4 PTGR1 PTK2 PTMA PTP4A2 PTPN1 PTPN6 PTPRC PTPRE PTPRF PTPRS PWP1 PYCARD QDPR QSOX1 RAB10 RAB11A RAB11FIP1 RAB11FIP4 RAB13 RAB30 RAB3C RAB7A RAB8B RAB9A RABGAP1L RAD54L RALA RALBP1 RAN RAP1A RARRES2 RASAL3 RASGRP2 RASSF2 RASSF4 RBBP5 RBL2 RBM47 RBP4 RBPJ RBPMS RBX1 RCC2 RCSD1 RDH11 REEP3 REL RELB REPS1 RESF1 REST RETN REX1BD RFC2 RFTN1 RGS1 RGS10 RGS18 RGS19 RGS2 RHBDD2 RHEB RHOB RIIAD1 RIOK1 RIPK3 RIPOR2 RMC1 RMDN1 RNASEH2B RNASEK RNF181 ROCK1 RP2 RPGR RPN1 RPN2 RRAGC RRAGD RRBP1 RSRC1 RTN3 RUBCNL RUFY3 RUNX2 RYBP RYR1 S100A11 S100A5 S100A8 S100P S1PR1 SAMD9L SAMHD1 SAMSN1 SAT1 SC5D SCAP SCARB2 SCIMP SCPEP1 SCRN1 SDC2 SDF2L1 SEC11C SEC14L1 SEC61A1 SEC61B SEC61G SECISBP2L SELENOF SELENOK SELENOS SELL SELPLG SEMA4A SEMA4D SEPTIN1 SEPTIN11 SEPTIN6 SEPTIN9 SERPINA1 SERPINB1 SERPINB6 SERPINB8 SESN1 SH2B2 SH2D3C SH3BGRL3 SH3BP1 SH3KBP1 SHB SHMT1 SHTN1 SIAH2 SINHCAF SIRT5 SKAP2 SKIL SKP1 SLA SLAMF7 SLAMF9 SLC16A13 SLC22A23 SLC25A17 SLC25A39 SLC25A5 SLC25A6 SLC29A1 SLC2A4RG SLC35H1 SLC37A2 SLC38A1 SLC38A2 SLC44A2 SLC46A2 SLC46A3 SLC4A11 SLC4A7 SLC66A3 SLC6A6 SLCO5A1 SLMAP SLU7 SMAP2 SMARCE1 SMC6 SMCHD1 SMG1 SMG9 SMPDL3B SMYD3 SNAI1 SND1 SNRNP25 SNRNP48 SNRPB SNRPC SNRPD2 SNX10 SNX18 SNX3 SNX4 SNX9 SOD1 SOD2 SORL1 SP100 SP140 SPAG4 SPATA24 SPATA6 SPATS2 SPATS2L SPCS1 SPCS2 SPCS3 SPHK1 SPI1 SPOP SPSB2 SPSB3 SPTAN1 SPTBN1 SPTLC2 SQLE SRGN SRI SRP14 SRP19 SRPK2 SRPRA SSB SSR1 SSR3 SSR4 ST3GAL1 ST3GAL5 ST8SIA4 STARD10 STARD5 STAT1 STAT2 STAT4 STK4 STN1 STOM STRADB STX17 STX7 STX8 STXBP2 STYXL2 SUB1 SUCLA2 SUCLG1 SUCLG2 SULF2 SULT1A1 SUMO2 SUSD1 SWAP70 SYK SYNCRIP SYNGR2 SYPL1 SYTL1 TAGAP TAGLN2 TANK TAP1 TAPBP TAPBPL TARS2 TAX1BP1 TBC1D1 TBC1D10C TBC1D4 TBC1D8 TBXAS1 TCEA3 TCF25 TCF4 TCIRG1 TDRD3 TENT5A TERF2IP TES TET2 TFPT TFRC TGFB1 TGFB2 THAP1 THEM5 THY1 TIAM1 TIMM21 TIMP1 TIMP2 TIPARP TJP2 TKT TLR3 TLR7 TLR9 TM9SF2 TMBIM6 TMC4 TMCO4 TMED2 TMED5 TMEM131L TMEM132A TMEM134 TMEM147 TMEM150C TMEM165 TMEM167A TMEM176A TMEM37 TMEM59 TMEM63B TMOD2 TMPO TMSB10 TMX4 TNFAIP3 TNFRSF1A TNFSF13B TNKS TNNT2 TOB2 TOMM34 TOMM5 TOP1 TOP2B TPD52 TPI1 TPM4 TPMT TPP2 TPT1 TRABD TRAF3 TRAF3IP3 TRAF5 TRAF6 TRAM1 TRAPPC2L TRIB1 TRIM22 TRIM25 TRIM59 TRIP12 TRMT10C TRMT112 TSC22D1 TSEN34 TSPAN5 TSPAN8 TSPO TSPYL2 TSTD1 TTYH1 TUBA1B TUT7 TWF2 TXNDC16 TXNDC17 TXNDC5 TXNIP TXNL1 TXNL4A TYMS U2AF1L4 UBAC2 UBE2B UBE2D1 UBE2G1 UBFD1 UBL4A UBL5 UBN2 UBR5 UBXN4 UGCG UNC119 UNC93B1 UQCC5 UQCRB URI1 USO1 USP12 USP21 USP47 USP8 UTRN VASP VAV3 VCL VEGFA VEGFC VIM VPS26B VPS28 VPS37A VSIG10 VWA5A WARS1 WASL WBP1 WDFY4 WDR46 WDR93 WEE1 WFS1 WNK1 WWOX XAF1 XPO4 XTBD1 YAE1 YIF1B YPEL3 ZBTB10 ZDHHC1 ZEB1 ZFC3H1 ZFHX3 ZFP36L1 ZFP90 ZFYVE16 ZMYND8 ZNF280D ZNF296 ZNF622 ZNF644 ZNF706 ZNRF1

Column: 262_2025_3950_MOESM7_ESM.csv--gene
Genes (440): ABI3 ABRACL ABTB1 ACTB ACTG1 ACTR3 ADAM28 ADGRE3 ADGRE5 AFTPH AHNAK AKAP13 ALOX5 ALOX5AP ANKRD12 ANTXR2 ANXA2 AOAH AP2A2 APOBR APOL5 ARFGEF1 ARG2 ARHGAP45 ARID3A ARID5B ARL4C ARPC2 ARPC3 ASPH ATP2B1 ATP5IF1 ATP6V0E1 BANK1 BATF3 BAZ2B BCAS2 BCL2A1 BCLAF1 BLVRB BRD4 BTF3 BTG1 C5AR1 CALM1 CALR CAPZB CAT CCDC186 CCL4 CCPG1 CD300H CD37 CD4 CD68 CD74 CD79A CD86 CDA CELF2 CFP CLEC5A CLTA CNBP COQ10B CORO1A COTL1 COX17 COX5A CSDE1 CSF2RB CSF3R CSNK1G3 CTSB CTSC CTSS CUL3 CXCL8 CYB5R4 CYP4F22 CYRIB CYSTM1 DDIT4 DDX5 DDX60 DEGS1 DERL2 DHRS7 DNAJA1 DNASE2 DPM1 DTX3L DUSP1 DYRK1B ECI2 EEF1A1 EEF1B2 EEF1D EHD4 EIF1 EIF2A EIF2S2 EIF2S3 EIF3D EIF3E EIF3F EIF3H EIF3I EIF3K EIF3L EIF3M EIF4A1 EIF4B EMB ENO1 EPSTI1 ERLEC1 ETS2 FAS FBXO9 FCGR1A FCGRT FGL2 FIS1 FKBP11 FN1 FOS FOSB FTH1 FYB1 GAB2 GABARAP GADD45A GADD45B GALK1 GAPDH GBP1 GGH GIMAP4 GLIPR1 GLRX GLUL GMFG GNL3L GOPC GPCPD1 GPX1 GRAMD1A GRB2 GRINA GSDMD GSTO1 GTF2A2 H2AC18 H2AZ1 HAVCR1 HELZ HERC6 HERPUD1 HHEX HIF1A HLA-DQB2 HMCES HMGB2 HMOX1 HNRNPH1 HSP90AB1 IER3 IER5L IFI30 IFI35 IFI44 IFI44L IFIT1 IFIT2 IGF2R IL17RA IL18 IL1B IQGAP1 IRAK2 IRF3 ISG15 ISG20 ITGA4 ITGB7 ITM2B ITPR2 IVNS1ABP KARS1 KCNH7 KDM6B KLF6 KMT2E LAMP2 LAMTOR2 LAMTOR4 LCP1 LGALS1 LGALS8 LGALS9 LGMN LRG1 LRRC25 LRRFIP1 LRRK2 LSP1 LTF LYN LYST MAFB MAN1A1 MANF MAPK13 MARCHF1 MARCKS MARK3 MAT2A MATR3 MCL1 MCTP2 MEFV MGLL MLEC MNDA MRPL44 MRPS21 MSRB1 MT2A MX2 MXD1 MYH9 MYLIP MYO9B MYOF NAA16 NACA NAMPT NAP1L1 NCBP2 NDFIP1 NDUFS5 NFKBIA NFKBIB NFKBID NFKBIZ NIN NLRP3 NME2 NOP53 NPC2 NPM1 NUCB2 NUP153 OAS1 OAS2 OAS3 OAZ1 OCIAD1 ODC1 OPTN PADI3 PAIP2 PARP14 PARP15 PDE6D PDZD8 PECAM1 PEPD PFN1 PHACTR2 PLA2G7 PLAUR PLBD1 PLEK PLIN2 PLXNC1 PM20D2 PML PNPLA8 POLR1D PPA1 PPP1R15A PRDX1 PRPF8 PSMB9 PSMD12 PSME1 PSME2 PSMF1 PTGR1 PTPN1 PTPRC PYCARD PYGL RAB10 RABAC1 RACK1 RALBP1 RAN RASGRP2 REL RESF1 RFC2 RGS10 RGS19 RGS2 RHOB RIF1 RIGI RIOK3 RIPOR2 RNASEK RNASEL RNF168 RNF213 RRBP1 RRP1B RTF2 RTP4 S100A12 S100A5 S100A8 SAMD9L SAMHD1 SAP30 SARAF SAT1 SCARB2 SCPEP1 SDHAF2 SEC14L1 SEL1L SELL SEMA4D SEMA7A SEPTIN9 SERBP1 SERPINA1 SGK1 SH3BGRL3 SHFL SKAP2 SLA SLAMF9 SLC25A5 SLC25A6 SLC30A1 SLC6A6 SMAP2 SMC3 SMCHD1 SMIM20 SNAI1 SNRNP27 SNRPG SNRPN SNX10 SNX3 SOD2 SORL1 SOS2 SPI1 SRGN SRI SRRM2 SRSF5 SSR4 STAT1 STAT2 STK17B STOM SULF2 SYK TAF7 TAP1 TAPBP TBC1D23 TBC1D8 TCEA3 TCF25 TDRD7 TENT4A TESC TFDP2 TFEC TFPT TGFBI THBS1 THY1 TIMM8B TM2D3 TMBIM6 TMEM134 TMF1 TNFSF10 TNFSF13 TNFSF13B TPI1 TRAFD1 TREM1 TRIB1 TRIM14 TRIM22 TRIM25 TRIM34 TRIP11 TSTD1 TTC3 TUT7 TWF2 TXNDC17 UBA52 UBA6 UBE2B UBL5 USP21 USP25 UTP3 UTRN VASP VCAN VMP1 WARS1 WBP4 WDR5 WIZ XAF1 XPO6 YBX3 YPEL3 ZBP1 ZC3H13 ZC3HAV1 ZCCHC2 ZFAND5 ZFP36 ZNF414 ZNF512B ZNFX1

Column: 262_2025_3950_MOESM8_ESM.csv--gene
Genes (343): ABRACL ABTB1 ACAT1 ACP5 ACSS1 ACTG1 ACTR3 ADD3 ADGRE3 ADGRE5 ADSS2 AGL AIF1 AKAP13 AKIRIN2 ALAS1 ALOX5AP ANAPC11 ANTXR2 ANXA2 AP1S2 AP2S1 APMAP ARFGEF1 ARG2 ARHGAP45 ARHGDIB ARID4B ARID5B ARL14EP ARL5B ARRB2 ASPH ATP2B1 ATP6V0E1 ATP8B4 AURKAIP1 B2M BBLN BCAP29 BCL2A1 BDH1 BIN2 BRD7 BTG1 C5AR1 CA6 CAMP CD177 CD37 CD4 CD47 CD48 CD68 CD79A CDA CEBPE CELF2 CFL1 CFP CHMP2A CIRBP CKAP4 CLIC1 CLINT1 CLTA CNN2 COL1A2 COTL1 CP CPNE3 CREM CRIP1 CRISP2 CSTB CXCL8 CYBA CYBB CYREN CYSTM1 CYTIP DCXR DDX5 DHDDS DHRS7 DNAJB1 DNAJC19 DNAJC3 DNAJC4 DUSP1 DYRK3 EEF1A1 EEF1B2 EIF1 EIF1B EIF3F EIF3I EIF3K EIF4A3 EIF4G2 EMB ENO1 ETHE1 ETS2 ETV2 FADS1 FAM107B FAS FAU FCER1G FCGR1A FGL2 FOS FTH1 FTL FYB1 GABARAP GADD45A GALK1 GALNT1 GGH GLIPR1 GLRX GOT1 GPCPD1 GPI GPR137B GRAMD1A GRK6 GSN GSTO1 HIBCH HIF1A HK3 HMGB2 HNRNPA3 HSBP1 HSDL2 HVCN1 IGFLR1 IL13RA1 IL18BP INHBA IQGAP1 ISG20 ITM2B JMJD1C KDM6B KLF3 KLF5 KLF6 KRAS KTN1 LACTB2 LCN2 LCP1 LGALS1 LMNB1 LPGAT1 LRG1 LRP10 LRRK2 LSM6 LSP1 LTF LYZ MAPK13 MARCKS MBNL1 MCL1 MCPH1 MGAT4A MIER1 MILR1 MMP8 MMP9 MRPL20 MSRB1 MTDH MXD1 NACA NAMPT NCBP2 NCF2 NDUFA6 NDUFB11 NDUFB3 NDUFB7 NDUFS4 NFKBIA NFKBID NIBAN1 NINJ1 NUCB2 OAZ1 ODC1 OSM OXCT1 PABPN1 PADI3 PAFAH1B1 PAXX PCMT1 PDE4B PDLIM2 PFN1 PGK1 PGLYRP1 PHACTR1 PHF20L1 PLA2G7 PLAC8 PLAU PLAUR PLBD1 PLEK PLIN2 PLXNC1 PM20D2 PNISR PPA2 PPP2R5A PPP4R1 PPT1 PRDX6 PREX1 PRNP PRSS57 PSMB3 PSTPIP2 PTEN PTGR1 PTPN1 PTPRC PTPRE PYGL QPCT RACK1 RALBP1 RAP1B RASGRP2 RBM39 RBX1 RESF1 RETN RGS18 RGS19 RGS2 RIPOR2 RNASEK RNF10 ROCK2 RRP1B RUBCNL S100A12 S100A8 S100P SAMSN1 SAP18 SARAF SAT1 SCARB2 SEC14L1 SEC61B SELENOK SELENOT SELENOW SELL SEM1 SEMA4D SERF2 SERPINA1 SERPINB1 SH3BP1 SH3GLB1 SKAP2 SKP1 SLA SLC25A5 SLC25A6 SMARCA5 SNRPD1 SNRPD2 SNX10 SOD2 SORL1 SPI1 SQOR SRGN SRI SRRM2 SSR4 STBD1 STK17B STRAP STX11 STX8 SUCLG1 SUCLG2 SUMO2 SVIL SVIP SYK SYNE1 TBC1D1 TCN1 TESC TFDP2 TIMP2 TKT TMBIM6 TMEM140 TMEM165 TMOD2 TNFRSF1A TNFSF9 TPI1 TPR TPT1 TREM1 TRIB1 TSPAN8 TSPO TXNDC17 TXNL1 UBA52 UBE2B UBL4A UBL5 UBN1 UBXN4 VASP VCAN VDAC2 VPS4B WAS WDR1 WIPI1 XPO6 YPEL3 YWHAB ZFAND5 ZFP36

Column: 262_2025_3950_MOESM12_ESM.xlsx-supp_table_2-Gene
Genes (40): APOC1 APOE ATF3 CALD1 CLU COL1A1 COL1A2 COL3A1 COL6A1 CREM CRYAB CSTB CTSK CYCS DCN DNAJB1 GADD45B HSP90AA1 IBSP ID1 LMNA MYO1B NINJ1 NR4A1 NR4A2 OLFML3 PCOLCE PLAUR PRDX6 RAB13 RGS1 SELENOM SERPINB6 SERPINH1 SKIL SPP1 TFPI2 TUBA1B VEGFA ZFAND5

Column: 262_2025_3950_MOESM12_ESM.xlsx-supp_table_3-Gene
Genes (92): ABRACL ACOT7 ACTB ACTG1 ADA AMD1 ARPC3 ATF4 ATG3 ATP5PF B2M BBLN BIN2 CAT CCL14 CD47 CD63 CFL1 COX8A DYNLRB1 EIF1 ELOB ENO1 FERMT3 FTL FYB1 GABARAP GAS2L1 GNAS GNG11 GP6 GSN H3-3A HPSE IGF2BP3 ITGA2B ITGA6 ITGB1 JMJD6 LGALS1 LRRFIP1 MARCHF2 MGST3 MSN MTDH MYH9 MYL9 NAA10 NAP1L1 NRGN PFN1 PIF1 PLEK PPBP PRKAR2B RABGAP1L RALBP1 RAP1B RASA3 RGS10 RGS18 RSU1 RTN3 SEC11C SELP SEPTIN7 SERF2 SH3BGRL2 SH3GLB1 SMDT1 SRP14 SSR4 SUB1 SVIP TBXAS1 THBS1 TIMP1 TKT TLN1 TMBIM6 TMT1A TPM4 TPT1 TREM2 TUBA1B TUBB1 UBB VASP VCL VDAC3 VPS28 YWHAH
